Paper: PMC4556698
Gene lists read by software from the paper's tables and supplementary files (Rummagene). Names were converted to human gene symbols, whatever the organism studied; row order is not kept.

Column: pgen.1005379.s015.docx-0-Gene
Caption: a ~1Mb region centered on LDLR correlated more strongly with LDLR expression than rs72658867 (**S8 Table**)  Markers with eQTL P<1e-4 in white blood cells for LDLR probe (NM_000527) in the LDLR region. aβ given with respect to A1, bthe two top eQTL variants rs72658867 and rs180760728 are correlated (r2 = 0.89). The non-HDL-C association for the second best eQTL variant rs180760728 is not significant after adjusting for rs72658867 (P adj = 0.32, βadj = 0.32). The non-HDL-C association for rs72658867 remains significant once adjusted for the second best eQTL variant (P adj = 8.7e-11, βadj = -0.41).(DOCX)  Click here for additional data file
Genes (6): CARM1, DOCK6, KANK2, LDLR, SMARCA4, SPC24

Column: pgen.1005379.s008.xlsx-LDLR_nonHDL_associations-Unnamed_7
Caption: representing an independent signal at the LDLR locus (Fig 1 and Table 1 and **S1 Table**)  Associations of sequence variants in a 1Mb region centered on LDLR (chr19:10,599,187–11,559,187 (NCBI build36/hg18)) with non-HDL-C levels in 119,146 Icelanders. Shown are results with P<0.05.Column descriptions: Amin: Minor allele; Amaj: major allele; MAF: minor allele frequency as percentage; Info: imputation information; coding gene, coding effect and coding change correspond to gene symbol, consequence of mutation and HGVSp annotation, respectively (based on Ensembl' s Variant Effect Predictor (VEP)).(XLSX)  Click here for additional data file
Genes (31): ACP5, AP1M2, C19orf38, CARM1, CCDC159, CNN1, DNM2, DOCK6, ECSIT, ELAVL3, ELOF1, EPOR, ILF3, KANK2, LDLR, ODAD3, PLPPR2, PRKCSH, QTRT1, RAB3D, RGL3, SLC44A2, SMARCA4, SPC24, SWSAP1, TIMM29, TMED1, TMEM205, TSPAN16, YIPF2, ZNF653
